Paper: PMC7812258
Source: Rummagene, which extracts columns of genes from supplementary tables. Genes are given as human symbols even where the study used another organism, and not in the table's order.

Column: JCMM-25-639.nxml--Unnamed_0
Caption: microbial ligands have been enumerated for TLRs, which their lists are summarized in Table **1**  List of ligands that could activate TLRsTLR1TLR2TLR3TLR4TLR5TLR6TLR7TLR8TLR9
Genes (9): TLR1, TLR2, TLR3, TLR4, TLR5, TLR6, TLR7, TLR8, TLR9
